Paper: PMC11444163
Source: Rummagene, which extracts columns of genes from supplementary tables. Genes are given as human symbols even where the study used another organism, and not in the table's order.

Column: jci-134-178604-s011.xlsx-45pairs_new_snv_indel-Unnamed_4
Genes (1014): AASDH, ABCA1, ABCA12, ABCA13, ABCA2, ABCA7, ABCB1, ABCD2, ABL2, ABO, ACCS, ACIN1, ACTN3, ACVR1C, ADAM12, ADAM2, ADAM8, ADAMTS4, ADAMTS7, ADAMTSL1, ADAMTSL2, ADGRA1, ADGRG2, ADGRL1, ADGRL2, ADPRHL1, AGAP9, AGMO, AGTPBP1, AHCTF1, AHNAK, ALDH3A1, ALDH8A1, ALPP, ALS2, ALX4, AMACR, AMER1, ANAPC11, ANAPC2, ANK2, ANKAR, ANKFY1, ANKRD24, ANKRD26, ANKRD27, ANKRD33B, ANKRD35, ANO1, ANO6, AP5B1, APC2, API5, APOBEC3F, AQP2, AQP7, AR, ARFGEF3, ARHGAP44, ARHGAP5, ARHGEF17, ARHGEF40, ARID3C, ARMCX2, ARMCX4, ARPC1A, ARPC1B, ARTN, ASAP3, ASCC2, ASMTL, ATAD3A, ATF5, ATG2A, ATG4B, ATM, ATOSB, ATP1A2, ATP1A3, ATP2B2, ATP2C1, ATP5MGL, ATP6V1B1, ATP8B2, ATXN7, BABAM2, BAIAP2L1, BAZ1B, BCKDHB, BCL2L12, BCL3, BDP1, BEND3, BEST1, BICDL1, BIN2, BLTP1, BMP5, BPIFB2, BRSK1, BTBD3, BTBD8, BTNL9, C10orf120, C10orf71, C1orf141, C1orf74, C1orf94, C5AR2, C6orf15, C9orf43, CACNA1C, CACNA1E, CACNA1H, CAMSAP3, CAND1, CAND2, CANX, CAPS2, CARD8, CASD1, CBL, CC2D1A, CC2D1B, CCDC158, CCDC159, CCDC166, CCDC169, CCDC171, CCDC180, CCDC196, CCDC24, CCDC63, CCDC71L, CCDC9B, CCL27, CCND1, CCNF, CCNP, CCSER2, CCT6A, CD300LF, CD70, CDH2, CDH23, CDH9, CDHR3, CDK12, CDON, CDSN, CEACAM3, CEP295, CEP76, CERCAM, CERKL, CFAP54, CFAP58, CHD3, CHD4, CHD5, CHEK2, CHML, CHRDL2, CHRNG, CHTF18, CILP2, CIMIP2A, CLDN16, CLEC18B, CLIP2, CMA1, CMSS1, CNOT12, CNTN1, CNTNAP1, CNTRL, COL11A1, COL11A2, COL22A1, COL4A4, COLQ, COPS6, COQ4, CORO7, COX10, COX18, CPEB2, CPNE8, CPSF1, CPXM2, CR1, CRAMP1, CRLF3, CRYBG3, CRYGB, CRYGC, CSDE1, CSF3R, CSMD3, CTBP1, CTDP1, CTNNA1, CTNNB1, CTR9, CTTNBP2, CUX1, CWF19L2, CXCL12, CYP26C1, CYP2C9, CYP46A1, DAAM1, DCDC1, DDX46, DDX53, DEFB115, DEK, DENND3, DGAT1, DGAT2L6, DGKD, DIDO1, DLX3, DMKN, DMRTB1, DMXL1, DNAAF4, DNAAF5, DNAH11, DNAH3, DNAJC3, DOCK8, DOP1A, DPH1, DPH2, DPP10, DPPA4, DPY19L4, DRC11, DRC11L, DRC7, DTL, DTX4, DUSP8, DYM, EBF1, ECM2, EDEM1, EDEM2, EEFSEC, EFHB, EIF2AK2, ELFN2, EML3, EMSY, ENTREP1, EOMES, EP400, EPB41L1, EPHA3, EPHA8, EPPK1, ERBB4, ERICH5, ERMP1, ERN2, EVC2, EVPL, EWSR1, EXOC1, EXOC7, EZHIP, FAF2, FAM120A, FAM124A, FAM187B, FAM43A, FAR2, FARP2, FASTKD2, FAT4, FBLN1, FBN2, FBXL18, FBXO15, FCGBP, FCHO2, FDXACB1, FEM1B, FER1L5, FFAR1, FGD5, FGF16, FGF23, FGF4, FHIP1B, FICD, FILIP1L, FIZ1, FKBP15, FLAD1, FLG, FLT1, FOLH1, FOXA1, FOXA2, FOXS1, FRMD3, FRY, FSIP2, GAB2, GABBR1, GADL1, GAPVD1, GAREM2, GATA6, GBP3, GCKR, GDF10, GDF7, GFOD1, GIGYF2, GLG1, GLRA2, GNA13, GNAS, GNB2, GOLGB1, GORAB, GPBP1L1, GPLD1, GPR179, GPR25, GPRC5B, GPRC6A, GPRIN3, GPSM3, GRAMD1A, GRAMD1B, GRIA1, GRK2, GRK4, GRPEL2, GSG1, GTPBP6, GXYLT2, H1-3, H1-7, H2BC11, HACD2, HAS2, HCN4, HDAC6, HELZ2, HERC2, HERC5, HEY1, HGFAC, HLX, HNF4A, HOXA1, HOXA10, HOXB7, HPCA, HS2ST1, HSD3B1, HSF2, HSPA1L, HSPA2, HSPA8, HTR4, HUWE1, IBSP, IDH3A, IDO2, IFI16, IFI35, IFT57, IFT81, IGF1R, IGF2R, IGFN1, IKBKB, IL11, IL15, IL17RA, IL17RC, IL21R, INSYN2A, INTS15, IQGAP2, IRAG2, IRAK3, IREB2, ISLR2, ITGA11, ITGA2, ITGA3, ITGA8, ITGB8, ITIH2, ITPR1, ITPR2, ITPRID1, ITSN2, IWS1, IYD, JAK1, JMY, JPH1, JPH2, KASH5, KBTBD8, KCNG1, KCNK13, KCNK5, KCNN2, KCNT2, KCNV1, KDM5D, KDM6A, KIAA0825, KIAA1614, KIAA2013, KIF23, KIF3C, KMT2C, KNL1, KRT3, KRT82, KRTAP10-11, KRTAP4-7, KRTAP4-8, KSR1, KY, LAMA3, LAMA5, LAMB3, LAMC1, LARP1B, LARS1, LDB3, LEPR, LHX8, LILRA6, LILRB2, LILRB3, LILRB4, LILRB5, LIN37, LINS1, LMO4, LONRF2, LRFN2, LRP1B, LRP6, LRRC4B, LRRFIP2, LRRIQ1, LRRIQ3, LRRN2, LRSAM1, LTN1, LYRM1, MAGEA10, MAGEA12, MAGEB6, MAGI2, MAP1S, MAP2K3, MARK4, MAST3, MAZ, MBD3, MBD3L3, MBD6, MBP, MCCC2, MCF2L2, MCM2, MCM4, MCMBP, MDC1, MDGA1, MED12L, MEGF6, MEI1, MELTF, METTL13, METTL15, MFRP, MIA3, MIB2, MICAL1, MIS18BP1, MMP15, MMP21, MMP3, MOCOS, MOCS1, MOS, MROH1, MROH7, MRPS28, MSH4, MTERF4, MTMR12, MTOR, MTRF1L, MUC12, MUC16, MUC17, MUC22, MUC5AC, MUC5B, MUCL3, MYBBP1A, MYBPC1, MYCBP2, MYEOV, MYH8, MYL3, MYO15A, MYO15B, MYOT, N4BP2L2, NACC1, NAIF1, NAPA, NAPEPLD, NAV3, NBAS, NBEAL2, NBR1, NCAPD2, NCKAP5, NCSTN, NDOR1, NEDD4, NEK10, NELL2, NEU1, NEUROG3, NFAT5, NFATC4, NFE2L3, NIM1K, NIPAL4, NKD1, NKD2, NLRC5, NLRP2, NMNAT2, NMT1, NNT, NODAL, NOL4, NOS1, NOTCH1, NOTCH2, NOVA2, NOXA1, NPC1, NPR3, NPRL3, NR0B2, NR1H2, NR2F6, NRBP2, NRCAM, NRXN1, NRXN2, NSD1, NT5DC3, NTN3, NTRK3, NUB1, NUTM2G, NWD2, NXPH4, OBSCN, OLIG2, OR10AG1, OR10G9, OR10K1, OR13C5, OR1S2, OR2Y1, OR5B2, OR5B3, OR5H6, OR5K2, OR5L2, OR6N1, OR6Q1, ORC6, OSBPL2, OTOG, OTOGL, PAAF1, PADI4, PAGR1, PALM2AKAP2, PAM, PAN3, PAQR3, PARP14, PAX8, PAX9, PCDH17, PCDH7, PCDHA10, PCDHA5, PCDHB1, PCDHB15, PCDHB2, PCDHB6, PCDHGA4, PCDHGB1, PCDHGB3, PCDHGC4, PCED1B, PCNT, PCNX2, PCNX3, PCSK1N, PDE3B, PDE4D, PDGFRB, PDS5A, PEG10, PFN1, PGAP1, PGBD5, PHACTR2, PHC1, PHF1, PHF14, PHRF1, PHYHIPL, PIGZ, PIK3CB, PIK3R1, PIK3R5, PILRB, PIP5K1B, PITPNM3, PIWIL1, PKHD1L1, PKP1, PLD4, PLEKHF1, PLEKHM1, PLEKHO1, PLK2, PLPPR1, PLPPR3, PLXNA4, PLXNB1, PMPCB, POLR2A, POLRMT, POM121C, POU1F1, POU3F1, POU3F4, POU6F1, PPFIA4, PPIAL4G, PPIG, PPL, PPOX, PPP1CC, PPP1R1B, PPP1R3F, PPP2R2B, PPP2R5D, PPP5C, PRAM1, PRAMEF2, PRDM14, PRDX3, PRELP, PRF1, PROCR, PRORP, PROSER2, PROSER3, PRPSAP1, PRR14, PRR19, PRRC2B, PRSS33, PSMB4, PSMG2, PTBP3, PTH2, PTPDC1, PTPRD, PTPRJ, PTPRN2, PVR, PWWP2B, PXDN, QNG1, RAB11FIP5, RAB2B, RAB34, RABGAP1, RAD17, RAD51AP1, RAI1, RALYL, RAPGEF2, RASSF10, RASSF5, RB1, RBFOX3, RBM12B, RBM15B, RBM19, REPS1, RERGL, REV1, RFX2, RFX7, RGS14, RHBDD2, RHBDF1, RHO, RHOBTB1, RHPN1, RIN2, RNF182, RNF213, RNF217, RNF40, ROBO1, ROGDI, ROS1, RPL10, RPN2, RPRM, RPS27A, RSAD2, RSPH4A, RTL9, RUFY1, RUNX1T1, RUNX2, RXFP2, RYR1, RYR3, SACS, SAGE1, SALL1, SAMD11, SAMD12, SAMSN1, SAXO5, SBNO2, SBSPON, SCN4A, SCNN1G, SDK1, SEC24C, SEL1L3, SELENOW, SEMA3D, SEMA4A, SEMA4F, SEMA5A, SEMA6B, SENP1, SERINC5, SERPINB2, SERPING1, SFMBT1, SGK3, SGO2, SH2B1, SHC2, SHROOM2, SIGLEC1, SIMC1, SKA1, SKIDA1, SLC10A2, SLC16A12, SLC16A8, SLC1A6, SLC26A7, SLC2A14, SLC35C1, SLC35F1, SLC35G5, SLC38A12, SLC39A4, SLC3A2, SLC40A1, SLC44A3, SLC45A1, SLC49A3, SLC52A1, SLC60A2, SLC6A11, SLC8A1, SLCO5A1, SLFN12, SLIT2, SLITRK1, SLITRK6, SMPD1, SNAI2, SNRPN, SNX9, SOD2, SORCS1, SORL1, SPAG6, SPATA31A1, SPEG, SPINK5, SPRED3, SPTBN1, SPTBN5, SRC, SRCAP, SRP54, ST3GAL4, ST6GALNAC6, STAB2, STARD8, STARD9, STAT4, STAU1, STK11IP, STK32C, STPG3, STRADA, SUCNR1, SUGP1, SUSD2, SV2A, SVEP1, SVIL, SYDE1, SYMPK, SYNE1, SYNPO, SYT10, SYT8, SZRD1, TACC2, TADA2B, TAFA2, TAGLN3, TAOK2, TARBP1, TAS2R46, TBATA, TBC1D1, TBC1D4, TBC1D9B, TBCD, TBX5, TBX6, TCF4, TCF7L2, TCP11, TDRD15, TDRD5, TENM2, TERT, TFAP2B, TGFB1I1, TGFBR2, THAP8, THBD, THBS2, THSD1, THSD4, TICAM1, TIGD7, TIMM17B, TJP1, TLE2, TLNRD1, TLR5, TLX3, TMC1, TMEM116, TMEM132D, TMEM233, TMEM74, TMOD3, TMSB15A, TMTC1, TNC, TNRC6A, TNS1, TOPAZ1, TOPORS, TP53, TRAF3IP2, TRAPPC9, TRIM14, TRIM31, TRIM37, TRIM41, TRMT44, TRMT5, TRPC7, TRPM2, TRPM5, TRPM8, TRPS1, TRPV4, TSGA10, TSPAN19, TSPAN33, TSPAN8, TTC16, TTLL10, TTLL11, TTLL2, TTN, TUBAL3, TULP2, TXNDC11, UBALD2, UBIAD1, UBN2, UBP1, UMAD1, UNC13D, UPK1B, USF3, USP46, USP47, USP6NL, VASN, VCAN, VEGFB, VIPR1, VPS16, VPS35, VPS41, VWA5B1, VWA5B2, WAS, WDFY4, WDR44, WDR74, WLS, WNT2, WNT6, WSCD2, XKR4, XKR7, XPC, XRCC1, YIPF1, ZAN, ZAP70, ZBTB7C, ZC2HC1C, ZC3H13, ZCCHC13, ZDBF2, ZDHHC11, ZFP14, ZFP36L1, ZFR2, ZFTA, ZFYVE28, ZHX3, ZIC1, ZNF16, ZNF177, ZNF225, ZNF23, ZNF282, ZNF284, ZNF318, ZNF324B, ZNF326, ZNF33A, ZNF423, ZNF442, ZNF507, ZNF521, ZNF526, ZNF536, ZNF555, ZNF556, ZNF562, ZNF565, ZNF567, ZNF571, ZNF609, ZNF626, ZNF667, ZNF668, ZNF697, ZNF726, ZNF740, ZNF787, ZNF814, ZNF816, ZNF827, ZNF846, ZRANB3, ZSCAN16
